Paper: PMC13750068
Gene lists read by software from the paper's tables and supplementary files (Rummagene). Names were converted to human gene symbols, whatever the organism studied; row order is not kept.

Column: ol6c03914_si_001.pdf-0-Page
Genes (8): RPS19 RPS23 RPS5 RPS26 RPS25 RPS17 RPS24 RPS27
